Paper: PMC7025138 (part 3 of 13)
Gene lists read by software from the paper's tables and supplementary files (Rummagene). Names were converted to human gene symbols, whatever the organism studied; row order is not kept.

Column: mmc2.xlsx-Table_S6-Unnamed_55
Genes (139): AARS1, ACTR2, ADAM7, ALAS1, ANKFN1, AP5S1, APOL4, ARFGEF2, ARL8B, ARMC8, ATP6V0B, BATF3, BCAR1, BCL2L15, BEX5, BTBD10, CASP9, CBR1, CCDC106, CCDC12, CCDC47, CD180, CLDN16, CLDN8, CSGALNACT1, CYBA, CYP46A1, CYP8B1, DDX39A, DRG2, EHD3, EMG1, ETS2, F13A1, FABP6, FAM20B, FBXO24, FBXW11, FDPS, FOXD2, FOXH1, FOXO3, GALNT10, GALNT5, GDF11, GLUL, GOLGA3, GTF2I, HCN4, HHIPL2, HMGB3, HSPBP1, HYCC1, HYLS1, IFNA2, INAFM1, ISOC2, KAT2B, KCNB2, KLRF1, KPNA4, LASP1, MAD2L1, MRAP2, MRPL13, MRPS17, MT-ND4, N4BP2, NADSYN1, NDUFS7, NEDD4L, NOC2L, NPTXR, NTNG1, PARD6A, PATL2, PCSK9, PDE6G, PDK3, PDLIM2, PFKFB4, PHACTR2, PIWIL3, PLEKHG7, PNKP, POLR3K, PTAR1, PTPRE, PURB, RAB33B, RARS1, RASD2, RHOC, RNF103, RNF148, ROPN1L, RPL30, RPP40, RPS26, RPS5, SAV1, SEMA4F, SERINC5, SFT2D2, SLC15A4, SLC22A1, SLC22A16, SLC25A4, SLC6A18, SMC1A, SMG6, SNF8, SOCS1, SOX13, SRGAP2, SSR1, STEAP2, STRN3, SYTL5, TACO1, TBXAS1, THTPA, TM7SF2, TMEM201, TNRC18, TNRC6B, TOR4A, TRAPPC11, TRIM41, TRMT6, TXNDC17, VMA22, VPS4B, ZFPL1, ZHX2, ZNF154, ZNF503, ZNF620, ZSWIM6

Column: mmc2.xlsx-Table_S6-Unnamed_56
Genes (137): ABCD4, ABHD2, ACVR2B, ADAT3, AKAP1, ANK2, ANKFY1, ANKRD33, AP1G1, APEX2, AQP10, ARID2, ARL4D, AUH, CAMK2N1, CAMSAP3, CAPN3, CBL, CCNI, CCNJ, CFAP97, CFLAR, CHI3L2, CISD1, CISH, CMC4, COL15A1, COLEC12, COPZ1, COX16, CREBRF, CST7, CYP2C8, DARS1, DARS2, DCUN1D2, DHX38, DLEU7, DNHD1, DTYMK, ECE2, ECT2, ELP6, ENDOV, FAM169A, FBXO28, FBXO7, FECH, FGFBP3, FKBP15, FOXJ2, GMPPA, GNL3L, GPAM, H4C8, HDDC3, HOXB1, HSPA13, HTR2A, IFI30, IL15RA, INTS11, KRT36, LCK, LIG3, LPP, LSG1, LSM14B, MAST4, MCM3AP, MCOLN2, MFAP2, MLST8, MLXIP, MRPL33, MRPS7, MYC, MYO1F, MYO9B, N4BP3, NAXD, NDUFA10, NEMP1, NFKB1, NR6A1, NUPR2, OIP5, OR5AN1, OR8A1, OSBPL5, PDIA4, PF4, PFKFB4, PIK3C2G, PIRT, PLD4, POFUT4, PPP1R7, PPT1, PRAMEF10, PRPSAP1, PSD, PTGR1, RAB5A, RAD9A, RAP1GAP, RNF114, RPL35, RPP38, RRS1, SCN3B, SLC18B1, SLC25A2, SLC7A11, SPPL2A, SRGAP3, STK17B, TBC1D3, TDP2, THEM6, TLR8, TMEM120A, TMEM121B, TMEM131L, TMEM234, TMUB2, TRIM33, TSC22D4, TXNRD1, VPS36, WDFY1, WNT9A, ZBTB32, ZFR, ZNF264, ZNF431, ZNF84

Column: mmc2.xlsx-Table_S6-Unnamed_57
Genes (136): ACADS, ADAM15, ADGRD1, ADTRP, ANKRD30B, AP1S1, AP3B1, APEH, ARSG, B3GLCT, BCORL1, BUB3, C1QB, C1QTNF3, CCR1, CDC123, CDC27, CDIP1, CDPF1, CDS2, CELSR2, CEMIP2, CEP192, CLEC1B, COLEC10, COMMD3, CREB3L4, CRISP2, CST7, CTSB, DCAF6, DSP, DST, EDNRB, EMILIN2, EMP3, EXOSC4, F2R, FAM117A, FAM47B, FBXO32, FILIP1L, FSCN1, GARIN1B, GATAD2B, GNPTAB, HGD, HMX1, HOMEZ, HSDL2, ICAM3, IL23A, INKA1, ITGA4, ITGB4, JAKMIP2, KDELR1, KDM6A, KLF2, KPNA1, LAMTOR5, LCN10, LRIF1, LRP11, LRRC70, LSM2, LYRM4, MAP3K9, MED19, METTL13, MICU2, MIF4GD, MT1X, MT3, MTERF4, MUC12, NDUFA9, NLRX1, NMUR1, NOLC1, NSMCE1, NSUN4, PAXIP1, PCYOX1, PDK4, PHF6, PHGDH, PLBD2, PLEKHG3, POLE, POLK, POLR2H, POLR3D, PPM1J, PSMD2, RAB20, RASSF2, RBBP8, RBFOX3, RNF152, RPL36AL, RTN4, S100A3, SEPSECS, SGPP1, SLC25A52, SLC45A4, SLC7A8, SMAGP, SMARCD2, SPAG4, SPATA31D1, SPINT4, STMN3, STRBP, STT3B, TCF19, TERF2IP, TIMP2, TMCC3, TMED1, TMEM171, TRIAP1, TRIM26, TSPAN17, UBE2D3, USP49, VPS72, VWA1, WDR83, XYLT1, ZDHHC12, ZDHHC4, ZNF222, ZXDC, ZZEF1

Column: mmc2.xlsx-Table_S6-Unnamed_58
Genes (133): ACSBG1, AHNAK, AIM2, AKIP1, ALDH1L2, APC, AREL1, ATP2A2, ATXN1, BTG4, CASP8AP2, CBFA2T2, CBLL1, CC2D2B, CCDC121, CCN2, CCND3, CDC42, CDC42EP3, CEBPD, CGB1, CLEC3B, CPEB3, CXCR2, CYP2R1, DCAF5, DLK2, DOK3, DUSP14, EBI3, ECD, ESYT1, EVPLL, FAM209A, FARSB, FAXDC2, FCGBP, FCGR3A, FLNA, FOXD1, FOXO3, FRMD3, GADD45GIP1, GCHFR, GPR162, GTF3C5, HELZ, HIGD2A, HOXB2, ICAM3, IFT43, IFT52, IGF2BP3, IGSF8, INTS12, ISLR2, KHDRBS3, KRT73, LDOC1, LHX5, LIG1, LNX2, LRIF1, LSM6, LTBR, MANEAL, MAP1S, MAP3K5, MID2, MMP11, MMP17, MRPS30, MRPS9, MYF6, MYL4, MYO6, NHEJ1, NHSL1, NRDE2, OC90, OPN4, OR10H1, OR14I1, OR5B21, OTUD6B, P2RY14, PAFAH2, PKNOX1, PLPPR3, PPM1F, PRXL2B, PSMD1, PSMD4, PUF60, RAB8B, RABEP2, RACGAP1, RBKS, RC3H2, RNF170, RNPEP, SARS2, SBNO2, SEMA6B, SERBP1, SLC27A4, SLC7A2, SLC9A7, SLC9A8, SNRPA, SNX27, SPATS1, SRY, STIP1, SUB1, SVBP, TECTA, TIMM23, TIMM50, TLR4, TMEM216, TSSK4, TULP4, UBE4B, UCHL3, USP19, VPS39, VWC2, ZBTB11, ZC3H18, ZFP36L1, ZNF446, ZNF844

Column: mmc2.xlsx-Table_S6-Unnamed_59
Genes (132): ADAMTS12, AK7, ANKDD1A, ANTKMT, APBB1IP, ATL2, ATP2C2, B4GALT1, BCL9, BEND4, BIN2, BUD13, CASC3, CCDC174, CCND3, CCNI, CD93, CEBPA, CEP20, CEP78, CHM, CILP2, CLEC7A, COPS2, CPXM1, CST2, CYP4F11, DAP3, DAZAP2, DDX6, DGAT2, DHX37, DPY30, EFCAB14, EIF2B3, F8A1, FAM114A1, FAM171A1, FASN, FBXO9, FGFR1OP2, FMO4, GALE, GFRA3, GNA15, GPR153, GRN, GTSE1, GUCY1B1, HELZ, HPGD, ISY1, ISYNA1, KAT7, KDM5D, KIAA1191, KLF13, KLF6, LARS1, LMBR1L, LMNA, LRWD1, MBOAT4, MGMT, MIER3, MMAB, MYBL1, MYBPC2, NALF1, NDST1, NDUFB9, NFKBIZ, NIPAL4, NQO2, OLR1, PAFAH1B1, PCBP1, PCMTD2, PCSK2, PDGFD, PDXK, PHF5A, PI15, PLCD1, PPP2R5A, PROM2, PSMA1, PTGDS, PYCARD, PYCR3, PYGO2, QRFP, RBM15, RBMXL1, RNF157, RPP25, SCAMP3, SDSL, SH2D3C, SIRT3, SLC38A11, SMAD7, SMC4, SMDT1, SMG6, SMIM14, SP3, SPECC1, SRM, ST3GAL6, SYCP2, TBCA, TEC, THAP7, THYN1, TMX2, TNFRSF10A, TOR1AIP2, TRUB2, TTC7A, UBC, UBE2L6, UCP2, VNN1, WBP2, WNT3, WTIP, ZFYVE19, ZNF438, ZNF469, ZNF684, ZNHIT3

Column: mmc2.xlsx-Table_S6-Unnamed_60
Genes (133): ABTB1, ACOX3, ACVR1C, ADAMTS15, ADORA1, AGO4, AHCYL1, AP2B1, ASB13, ATP6V1E1, B4GALT4, BBOX1, BEX5, BIRC7, BNC2, BNIP1, CABP5, CANX, CASKIN1, CASP7, CBR4, CCL14, CCND1, CDC27, CDK2AP2, CEP20, CFB, CHAF1B, CHD8, CLIC2, CMTM2, COA3, COX6B1, CPNE2, CTNNBIP1, DCUN1D1, DDB1, DDX24, DFFA, DMKN, DNAJC5B, DNLZ, DNM3, DOCK2, DPF2, DUSP5, EIF3D, ENOPH1, ERCC2, FAM167A, FAM219A, FASTKD4, FBXW2, FES, FHIT, FNDC8, FZD1, GALNT1, GEMIN4, HACD4, HBM, HERC1, HUWE1, IKBKB, INPP5B, KIF3C, KIF5B, LASP1, LEMD1, LGALS1, LNPEP, LSM4, MAGEB16, MINAR1, MLYCD, MOSPD1, NAA38, NCDN, NECTIN1, NKX3-2, NOD2, NQO2, ORM1, P2RX1, PEAK1, PGR, PHF12, PITX3, PLXNB3, PPIE, PPP1R7, PRLH, PRR18, PWP2, PYHIN1, QSOX1, RAB27A, RABL6, RAPGEF3, RNF44, RPL31, RPL37A, SAMD3, SETD9, SKA3, SLC16A3, SLC27A5, SLIRP, SMARCA2, SOX8, SPATC1, SPATS2, SULT1C4, TCEA1, TEAD2, TMEM116, TMEM208, TMEM209, TMEM45A, TMX4, TOX2, TRRAP, TTLL6, UBIAD1, UQCRFS1, VLDLR, WDSUB1, ZDHHC14, ZDHHC6, ZNF35, ZNF532, ZNF578, ZRSR2

Column: mmc2.xlsx-Table_S6-Unnamed_61
Genes (131): ABHD15, ACOX1, AIFM1, ANXA1, APEH, AQP4, ARHGEF12, ART4, ASIC4, ASPHD2, ATP6V1B2, BDH1, BMPR2, BTBD1, CANX, CCDC71, CD7, CDC42EP5, CDK2AP1, CHI3L1, CHST14, CHST15, CISH, COCH, COQ8A, COQ9, DDX19B, DNMT1, DNMT3A, DPH2, DPP3, EIF1AY, EIF4A3, ENHO, ERG, ESCO1, FAM120B, FAM217A, FAM3C, FAXDC2, FEZ1, FFAR2, FLAD1, GGNBP2, GINM1, GPIHBP1, GREM2, GSAP, GTF2H1, HAL, HEXIM2, HIPK3, HLA-DRB1, HNRNPH1, HYI, IFI27L1, IGFBP4, IL17F, IQCF6, ISOC2, KIF3C, KIR2DL1, KLF4, KRT10, LGALSL, LIG3, LRRFIP1, LUZP4, MAGEB2, MAP7, MPST, MXRA7, MYCBP2, MYCN, MYLK4, NDFIP1, NDUFA8, NDUFAF4, NECAB1, NPAS1, NPL, NR1H3, NRG4, NUF2, OR1N1, PIP, PLXNA2, PPIF, PPP1CB, PPP1R35, PQBP1, PRAF2, PRRX2, PRSS23, PSMD13, PSMG2, PSMG3, QSOX2, RHOH, RNF123, RPL38, RRAGD, RTF1, SEMA4A, SIK2, SLC25A34, SLC37A1, SMARCA5, SMYD4, SNX8, SPATC1L, SPDYA, SPIN1, SPRED2, SRD5A3, STEAP1B, SVEP1, TBXA2R, TMEM14A, TMEM39A, TMTC2, TPPP, TRAPPC5, TSPAN31, UBQLNL, UCP1, ZMYM4, ZNF557, ZNF771, ZNF805, ZNF875

Column: mmc2.xlsx-Table_S6-Unnamed_62
Genes (134): AFF1, ALYREF, ANKIB1, APMAP, ATP5F1B, AUTS2, BIN1, BRK1, CAMK2G, CARD8, CASP6, CASTOR1, CCDC85C, CDH1, CDS2, CENPK, CLSTN1, CMBL, COPS6, CR1L, CRYBG1, DACT1, DCTN5, DDT, DEFB110, DEFB127, DEPDC1, DHRS13, DIABLO, DNAJC16, DNAJC30, DSC2, DYRK4, EPB41L4B, ERO1A, FAM111B, FBXO9, FOXD3, GEMIN8, GK5, GPRC5D, H2BC11, H3-4, HEATR5A, HLA-DMA, HMOX2, HNRNPH1, HPN, IL10, IL22RA2, IL23A, IMPA2, INTS11, ITGAD, ITPK1, JAML, JRK, KCNK4, KCNK5, KLF9, LCN6, LMNB2, MAP3K2, MAST3, MBOAT1, METRN, MR1, MRPL58, MS4A6E, MTPAP, MYH6, NACA2, NMNAT1, NR2C1, NR4A1, NSA2, NSMAF, OSBP2, PDK2, PHACTR2, PKIG, PLEK2, PLEKHD1, PLXNA2, PPID, PPP1R12A, PRDX1, PRKACB, PRMT7, PROCA1, PRPS1, PSMA5, PSTPIP1, PTRH1, PTTG1IP, PUF60, RAB11FIP1, RAB34, RAB3A, RAD23B, RAVER1, RUFY1, RWDD2B, S100A1, SCAMP1, SCUBE3, SELENOS, SELPLG, SLC9A1, SMCP, SMPD4, SOCS4, SORBS1, SPRED3, STEAP2, SUGT1, SULT1E1, SUPT5H, SVOPL, TEX19, TMSB10, TMTC1, TNFSF9, TPRG1, TPT1, TRAPPC8, TSLIG3C, UBXN2B, UNC13D, USP9Y, VSTM2A, WNK3, XRN2, ZC3H12A

Column: mmc2.xlsx-Table_S6-Unnamed_63
Genes (133): A4GNT, ACADS, ADAMTSL5, AGO1, AMN1, ANKRD13C, AP2B1, APMAP, ARHGAP18, ARL2, ASNSD1, AUNIP, BAIAP3, BBOF1, BCO1, BEX3, BTBD9, BTN3A3, CABIN1, CABYR, CAMP, CD160, CDH13, CENPQ, CEP83, CLCN6, CLK2, CLP1, CNTROB, CPOX, CSDC2, CTHRC1, DAG1, DEFB136, DHX9, DMRT3, DNAJC16, DUSP10, EFR3A, ELAC2, EXD2, FNBP1L, FSTL1, FUOM, G6PC3, GABBR1, GABRR2, GATA2, GMPPB, GNS, GPRASP3, H3C11, HIVEP1, HK2, HLA-E, HPS5, IMPDH2, IQSEC2, JMJD7, KDM4B, KLHL6, LAX1, LCORL, LDOC1, LRRC25, MALT1, MAN1A1, MBNL3, MCRIP1, MICA, MLPH, MPHOSPH10, MRPL41, MRPS15, MSI1, MYADM, N4BP1, N4BP3, NCAM1, NRAS, PCDHGB7, PDE4B, PHF13, PHF21A, PIK3R3, PIWIL1, PKDREJ, PLAAT2, PPM1F, PREX1, PRKCZ, PTRH2, PXDN, RALBP1, RHOT1, RRM2B, RRP7A, SCAMP3, SECISBP2, SGCE, SGTB, SLC16A14, SLC33A1, SLC39A5, SLC44A1, SLC45A3, SLCO4A1, SMPD2, SPTBN4, SRP68, SSPN, STX7, SYCP3, SYNGAP1, TADA2B, TCERG1L, TESK2, THG1L, TIPE2, TLR10, TM2D1, TMEM160, TMEM9, TOMM5, TRIP10, TRPC6, TSGA13, VDAC2, VTI1B, WDR77, ZNF132, ZNF287, ZNF692

Column: mmc2.xlsx-Table_S6-Unnamed_64
Genes (132): AACS, AKAP8L, AKR1C3, AKT3, AP2A2, ARHGEF12, ARL3, BCL6, BCL9, BORCS5, BRD3, BYSL, CAPN15, CARD11, CARS2, CCT7, CD1C, CDK5R1, CETN1, CLEC7A, CLTA, CRTC3, DEDD, DKC1, DNPH1, EZH1, FABP9, FAHD2A, FAM89B, FASTKD4, FBXL8, FGL1, FKBP15, FLNB, GALNT11, GK3, GSE1, GSTO2, GYPE, HACD2, HMGN1, HPD, HSPB2, IARS1, IFI16, IFNAR2, IFT122, IMMP1L, IMPACT, INPP5A, KCND3, KDM4B, KHSRP, KIAA0930, KIF18A, LCN10, LETM1, LOXL2, MCTS1, MEIS3, MGAT4B, MICAL2, MICU3, MINDY3, MME, MMP17, MTM1, MTX1, NOC3L, OGT, OR11A1, PCIF1, PDHB, PIKFYVE, PMFBP1, PPP2R1B, PRDM16, PSMA4, PTPRG, PTPRM, PUM3, RAB25, RAB26, RAB5C, RASA1, RBBP6, REXO2, RGS9, RILPL1, RPA3, RPS6KL1, RPUSD4, SAP30L, SARNP, SERPINA10, SGSH, SH2D3A, SHROOM3, SIAH2, SKIC8, SLC2A5, SLC33A1, SLC47A1, SNX13, SOX1, SPA17, SQOR, SRGN, SRPRB, STK40, STXBP5, SURF6, SYNGAP1, TGFB1I1, TGFBR3, THAP4, TMEM177, TMSB15A, TOP1MT, TREM1, TRPC1, TTC14, TXNIP, UGT2B4, VDR, VIL1, VPS4A, XK, ZC3H12D, ZFYVE27, ZNF747, ZSCAN5A

Column: mmc2.xlsx-Table_S6-Unnamed_65
Genes (133): ABCA2, ABCB10, AGTRAP, AJAP1, AKR1A1, ALG3, ALX4, ANK3, ANKLE2, ARHGAP36, ARL8B, ARRDC3, ASF1A, ATG7, ATOX1, ATXN7L2, AVL9, BBS2, BCAT1, C2CD4A, CBS, CD37, CD84, CDCA8, CDH15, CDHR3, CEP97, CHMP4B, CKS1B, CNIH1, CTSF, DEGS1, DIDO1, DIS3L2, DLC1, DRC4, ENO3, FBH1, FLAD1, FLYWCH2, FOSB, GAB3, GATAD2B, GDPGP1, GNAT2, GPATCH2L, HIGD1A, HYKK, IER5, IL19, IMPA1, IP6K1, IQGAP2, ITPR1, JSRP1, KAT6B, LSM3, MAML3, MAMLD1, MAS1, MED11, MEGF6, METTL1, MGMT, MMACHC, MMP11, MPZL1, MRPL12, MRPS5, MSANTD3, MT1F, MYO1B, NFYB, NT5C1A, NUDT2, NUP35, NXT2, OGT, OR2T2, OR7A10, OR7C1, OSBPL2, OSR1, P2RX1, PATL2, PITPNC1, PLD2, PLEK2, PM20D1, PMM1, PROB1, PTK2B, RAB25, RASAL2, REEP6, RETSAT, RFX2, RNF31, RPL11, RPL32, RPL37, RSRC1, RUNX3, S100A9, SECTM1, SFXN2, SIGLEC10, SIN3B, SIPA1L2, SLC1A6, SLC24A3, SLC25A28, SLC4A4, SLC8A3, SNRNP40, SOX8, STC1, SUDS3, TAOK3, TLR2, TMEM200B, TMEM247, TMEM52B, TNFRSF10C, TP53BP2, TRIM71, TUBG1, UBAP2L, VPS33A, WDR26, WTAP, YBX1, ZC4H2

Column: mmc2.xlsx-Table_S6-Unnamed_66
Genes (133): ACAA1, ACAA2, ACIN1, ANKK1, AP3M2, APLP1, ARF3, ATP2B4, BCAS3, BCLAF1, BICDL1, BTN3A2, CACNA1D, CAMK2N1, CEP41, CFAP45, CKAP2L, CLEC1A, CNBD1, CNFN, COASY, COL9A3, COPS6, CTSH, CUL5, DNAJB2, DNAJC3, DNLZ, DPPA4, DUS2, EIF3H, ELOVL2, ELOVL5, ENKUR, EPB41L5, EXOSC3, FBLN5, FBXO36, FBXO42, FRMD4A, GADL1, GRM8, HNRNPUL2, HYAL3, INHBE, ISOC1, IWS1, KAT2A, KCMF1, KCTD21, KIAA0319, KLRD1, KRTAP10-8, LENG1, LRCH3, LSG1, MAP1A, MBNL3, MCHR1, MEX3B, MICOS10, MRPL15, MT-ND4, MYBPC2, MYSM1, NAALAD2, NCOA2, NDUFB8, NGLY1, NHLH1, NOA1, NTPCR, NUDT19, NUP133, ODF2, ORC5, PAK2, PCDHGC5, PDCD4, PDCD5, PDLIM7, PHB1, PHPT1, PLEKHM3, PPP1R15A, PRF1, PRKCQ, PRSS3, PSMD3, PTPRJ, R3HDM2, RAB5C, RAPGEF5, RC3H2, RECQL5, RNF182, RRN3, SAMD5, SEC11A, SFXN2, SIRPD, SLC6A2, SLCO3A1, SMTNL2, SMYD4, SPACA1, STAC, STYK1, TCF7, TENT4B, TGIF2, TGM3, THAP2, TMEM94, TOPORS, TP53I13, TSTD2, UFSP2, UPK3A, UQCR11, VPREB1, WFS1, WTAP, YPEL5, ZBTB25, ZNF200, ZNF285, ZNF428, ZNF488, ZNF528, ZNF587, ZNF777, ZNF860

Column: mmc2.xlsx-Table_S6-Unnamed_67
Genes (131): ACTN1, ADCK2, ADRM1, ALDH3B2, ALDH6A1, ALKBH3, AMIGO1, APBB3, ARF1, ARHGEF38, ARL2, ATXN1L, AVL9, AXIN2, B4GALT2, BAG5, BAK1, BANP, BCL2, BDH1, BIN2, CCT6B, CD59, CDHR5, CDT1, CEP57L1, CLC, CLIP2, CMKLR1, COL21A1, CSF2RA, DDX10, DOC2A, DUSP1, DUSP16, EARS2, EBPL, EIF3M, EPS8L1, EPX, ERLEC1, ERMARD, FBLIM1, FICD, FYTTD1, GFER, GNAS, GPR142, GRAP2, GTPBP4, H2AC7, HAND1, HERPUD1, HOOK2, IFI27L1, IFT20, IGFLR1, IPPK, ISOC1, JAKMIP2, JDP2, JOSD1, KCTD7, KIF20B, KLHL22, KLK15, LIX1, LRP6, MAGOH, MAP3K8, MAPK7, MB, MED22, MICAL2, MRPL14, MS4A6A, MTMR4, MYL6, MYO19, NAA60, NADK2, NETO1, NFIC, NGFR, NOL9, NOTCH2, PABPC1L2B, PADI2, PCID2, PDE4A, PFDN6, PGD, PIP5K1B, PPP1CC, PRKAR1A, PRPF6, PSMB4, RAB11FIP4, RAB13, RHPN1, RILPL2, RIPPLY1, RNF141, RPS20, RSPH3, SFXN3, SH2D2A, SLC34A3, SMOC2, SNRPD1, SNX12, SNX6, SRRM5, STRN4, STX2, SULF2, TAC4, TAS2R42, TLCD4, TMEM129, TMPRSS3, TTBK2, TUSC2, TXLNB, UBE2Q2, UPB1, YIF1A, ZBTB3, ZFAND2A, ZNF281, ZNF396

Column: mmc2.xlsx-Table_S6-Unnamed_68
Genes (128): ABI1, ABI3, ADGRG3, ADNP2, AEBP2, AMFR, AMMECR1L, APOBEC3H, ARHGAP6, ATG4D, ATP5F1B, ATRIP, BAG4, BCL2L12, BCL7B, BFSP2, BHLHA15, BLTP1, BRICD5, CACNG5, CCT7, CDC25B, CDC42EP2, CDCA3, CLDN22, CYCS, DACT1, DENND6A, DHX34, DNAAF11, DNAJC27, DRC8, ERH, FAM167A, FASTKD1, FBLN5, FUBP1, FZD9, GAPT, GGPS1, GMNC, GRIK5, HCFC2, HELZ2, HERC1, IFT140, IGF2BP2, INHBA, IQCB1, ISCA2, ITIH1, ITM2B, KIAA0319, KRT18, LARP4B, LENG8, LGALS2, LRRC23, LYSMD1, MANEAL, MAP6, MBNL1, MKRN1, MPV17L, MRGBP, MRGPRX1, MRM2, MSRB3, MTMR4, NAT14, NAT9, NCOA3, NDEL1, NOLC1, OTX2, PACSIN1, PANK4, PDCL3, PDE4B, PDGFB, PGAM4, PHACTR1, PHAX, PNMA6A, PSMA3, PTK7, PTPN4, PTPRE, QPCTL, RAB6B, RIC3, RNPC3, RPL29, RPS9, SAMM50, SCP2D1, SF3B2, SFT2D2, SHMT2, SKP2, SLC5A6, SLC7A11, SLURP1, SLX4IP, SMCR8, SMIM13, SNX17, SOX7, ST6GAL1, TIGD5, TMEM164, TMEM165, TMPPE, TNFSF12, TRIM9, TRIO, TSPAN7, UBA6, UTP6, WASHC3, WDR45B, YBX1, YWHAH, ZBTB16, ZBTB49, ZCCHC17, ZFTRAF1, ZNF619

Column: mmc2.xlsx-Table_S6-Unnamed_69
Genes (127): ACSF2, ADNP2, AFMID, AGTPBP1, AIFM3, AK2, AKAP6, AMIGO1, ANKRD50, ANP32E, ARAP2, ARHGAP30, ARHGEF18, BRWD3, CA5A, CAPG, CCDC126, CCDC28B, CCT3, CD2, CEP78, CHMP5, CLDN6, CLEC5A, CRKL, CTSA, CX3CR1, DDI2, DDX19A, DDX47, DENND10, DHDDS, DKK3, DNAJC8, DNMT3A, EHD3, EIF2AK4, EIF4E2, EPHB6, EZH1, F9, FOXF2, FOXJ2, FPR2, FRG1, FRMD4A, GCH1, GMPR2, GOLGB1, GRM4, GSS, GTPBP3, HDAC8, HJV, HMG20B, IFITM3, IL2RA, ITGA2, JAKMIP1, JDP2, KCNE1, KDM2A, KLHL28, LDLR, LIMCH1, LRATD2, LRRC70, LYST, LZTR1, MAGEL2, MT1H, MTIF2, NARS2, NLRP14, NSMCE2, NUDT4, OR10K1, OR2H2, OR7A5, PARP3, PGM2L1, POLD1, POM121C, PRAMEF12, PRR12, PSMD9, RABL3, REPS2, RMI2, RPRD2, RRP12, RTKN, SDC2, SEMA3B, SERF2, SERPINA1, SETDB1, SH3BGRL, SLF1, SMPD2, SOX3, SPR, STARD3NL, STEAP1B, STIM2, STIP1, TBC1D7, TCF15, TCL1A, TCP1, TENT5C, TK1, TMC6, TMEM223, TSPOAP1, UBE2R2, UROS, VMAC, VPS18, WWC3, YTHDC1, ZIC3, ZNF329, ZNF362, ZNF439, ZNF814, ZRANB1

Column: mmc2.xlsx-Table_S6-Unnamed_70
Genes (125): A4GALT, ACSS1, ADRB1, AGO2, ALDH3A2, ALG10B, APOM, AQP10, ARPC1B, ASCL2, BFSP1, BLCAP, BYSL, CACNA2D4, CAMK2G, CBS, CCDC166, CCDC97, CD248, CD83, CFAP57, CHD9, CHST1, CKAP2, CPNE1, CYB5D2, CYTH4, DEFB103A, DKK4, DPCD, DPH3, DST, DTX2, DYNC2I1, EDIL3, EFCAB14, EIF2B4, EIF2D, ENO3, ERO1B, FAM131A, FRY, GCH1, GMIP, GNAS, GOSR2, GPR180, GSKIP, GSTP1, H2BC21, HBB, HEATR4, HLA-DOB, HPR, IL6R, KHDRBS2, KNOP1, LIMS1, LLPH, LMX1B, MARCO, MSTN, MVB12A, NCAPD3, NCAPH2, NDRG3, NXF3, OR3A3, OR52R1, OR8K3, P2RY10, PCNT, PCP2, PKIG, PLXDC2, PPFIA4, PPP1R42, PROX1, PTBP3, PTMA, PTPN22, PYROXD2, RAB36, RHAG, RIC3, RPS2, RPS27, RSAD1, RXRG, S1PR2, SAMD3, SEMA3C, SETX, SLC25A24, SLC35B2, SLC40A1, SLC49A4, SOX4, SPCS2, SRR, ST6GALNAC6, SYNE3, SYNGAP1, TARDBP, TAS2R19, TCEAL2, TEX264, THEMIS2, TIFA, TM6SF1, TMT1B, TOP2A, TRAPPC11, TSLIG1, TSLIG3B, TSSK4, UFSP1, ULK1, VPS25, XPNPEP1, ZBTB40, ZFHX2, ZNF579, ZNF593, ZNF8

Column: mmc2.xlsx-Table_S6-Unnamed_71
Genes (121): ACTR10, ADRA2B, ADSS1, ARG1, ARHGEF2, ARID1B, ASL, ATXN7, BLCAP, BMX, BOLA1, BTNL9, BUD31, CABYR, CISD3, CLINT1, CT83, CTSW, DHX9, DNAJC10, DTWD1, EFNA4, EML3, EPC2, FABP6, FAM20B, FAM89A, FBXL20, FER1L6, FMNL3, FNIP2, FRAT1, GGA3, GLT1D1, GPR151, GPR176, GSN, HCK, HPSE, IFNLR1, IGF2BP2, IL2RA, INO80, INSM2, ITGB8, KDM4A, KIAA0753, LCE3B, LEFTY1, LGR4, LPCAT1, LPP, LRRC40, MAPK10, MCPH1, MED27, MEPCE, MTHFSD, NAB1, NOTUM, NPHP1, NTMT1, PCDHGA6, PCNA, PDCD5, PELP1, PGM1, PIGO, PLAAT3, PLGRKT, PMM1, PMP2, PON2, PPP1R12C, PPP2R2A, PRADC1, PREP, PRKCQ, PRSS23, PSMC4, RAB18, RAB25, RAB3IL1, RABL6, RFESD, RNF112, RNF114, RNF138, RNF187, RPAIN, RPL34, RPL39, RPS6KC1, SAMD1, SATL1, SH3BGRL2, SLAMF7, SOX11, SPPL3, ST3GAL1, STAT6, STK31, STK38, STK38L, STX11, STX4, STX8, SYCP2, SZRD1, TIMM9, TIPRL, TMEM164, TRIM39, TXNL4B, UBE2D4, UBXN6, UHRF1, UNC45B, VAMP1, ZMAT5, ZNF296

Column: mmc2.xlsx-Table_S6-Unnamed_72
Genes (120): ABCB7, ADAMTS17, AKAP11, AMT, ANKRD65, ARFIP1, ARHGAP12, ARHGEF40, ARL6IP5, ATP13A2, BRWD3, CAPZB, CCDC18, CD248, CHRNB3, CLEC1B, CLINT1, CLMN, COMMD5, CUL1, DCAF5, DDI2, DEF6, DHRS3, DHRS4, DLD, DNAJB1, DOC2A, DOC2B, EFS, ELP3, ENKD1, ENPP1, EPHB1, ERCC4, ERMARD, ERP29, ESS2, FAHD1, FAU, FBXL13, FCRL5, FREM2, GGNBP2, GKN2, GSTA3, GTPBP1, GYPE, HES6, HOXC4, HS6ST2, HSPA8, IFI16, IFT27, IL12RB1, IRAK2, KBTBD2, KRTAP22-1, LAMTOR4, LMBRD2, LRRC41, LSM14B, LXN, MAD1L1, MBP, MDFI, MFSD1, MPG, MS4A1, MTFP1, NAB1, NXT1, OR10W1, ORMDL1, PAGE2, PCDH9, PCYT1A, PDCD11, PDE6G, PHB1, PIK3CB, PRDM12, PSMD2, PTEN, PTRH1, QDPR, RAB5A, RARS2, RASSF6, RIPK4, RPAP3, RPH3AL, RPS29, SDR39U1, SETD9, SFSWAP, SLC25A44, SLC50A1, SLIT1, SPAM1, ST3GAL3, STPG2, SYTL2, TBC1D15, TNFRSF25, TP53TG5, TPCN2, TRAPPC6A, TRAPPC9, TRMT1, UBE2O, ULBP3, WDR17, WDR59, XXYLT1, XYLT1, YAF2, ZBTB41, ZC3H11A, ZWINT

Column: mmc2.xlsx-Table_S6-Unnamed_73
Genes (121): ACP5, ACSL1, ANO9, ARL6IP1, ARL6IP5, ARL8B, ATP2A2, ATP5F1E, BCO2, C1QTNF6, CALCB, CAPNS1, CBR3, CCDC85A, CDHR3, CENPV, CERCAM, CHPF2, CIMIP2B, CLSTN1, CLUH, CMC4, CNOT2, COPA, CTNNA2, CTPS1, DENND4B, DHX30, DMAC2, DYNLT4, ECE2, EMC6, ETV2, EVI2A, EXOC3, FARP1, FKBP2, FMNL3, FOXA3, FRMD3, GABRA4, GALNT18, GAPT, GOLGA8A, GYPA, HSPA6, IFITM2, IGBP1, IGFBP6, IGSF3, KCNE3, KEL, KIF6, KLHL7, LAIR1, LAMA1, LCLAT1, LRRC20, LRRC28, LSM1, LTC4S, MEGF11, MMP1, MMP21, MOB1A, MORF4L2, MROH2B, MTHFD2L, MUC12, MYNN, NARF, NBPF1, NDRG3, NFX1, NIT1, NPAT, PAK4, PARS2, PLAT, PLEKHA5, PLSCR4, POLR1E, PRRX1, PSMB10, PSMF1, RBPJ, RFX4, RNF152, RPL6, RPS4Y1, SAMD10, SFXN2, SGPL1, SKA1, SLC36A1, SLC9B2, SMG1, SNF8, SPEN, SPG11, STX17, SUV39H1, SYT11, TFPT, THAP12, TIAM2, TLCD5, TMC5, TMEM101, TMEM201, TMEM35B, TNFRSF10B, TRARG1, TRUB1, UNC5B, UQCRH, URM1, VENTX, WDR37, ZMAT3, ZNF469

Column: mmc2.xlsx-Table_S6-Unnamed_74
Genes (122): ADAMTS17, ADCK2, ADSL, AGPAT2, APOO, ARHGAP42, ASB1, ATL3, ATP5MF, ATXN7L3B, AZI2, B3GNT8, BMP2, BSX, CA2, CABIN1, CALM2, CCDC14, CCDC167, CCDC8, CCT3, CD160, CEACAM21, CERK, CERS2, CHCHD10, CLCN1, COA8, COX6A2, CREBBP, CTBP1, CYTH1, DACH2, DDIT4, DNAJB9, ERI3, EXOC7, FAM222B, FBXL20, FOXO1, FUT4, FYCO1, GNGT2, GPR141, GYS1, HBB, HDDC3, HOXB5, HOXB8, HPS1, IFNA21, IL22RA1, LMNB1, LNPK, LRP6, LSG1, LZTS2, MAP3K5, MCF2L, MEI1, MPC2, MSI2, MTIF2, MYCBP2, NDUFA12, NEK9, NETO2, NXPH1, OR6K2, ORAI3, ORMDL3, OSBPL3, PAFAH1B1, PCTP, PDZRN3, PEAK1, PGLYRP1, PHKG2, PITPNA, PMEPA1, PODNL1, POLI, PRKN, PTGES2, PTGIR, PTPRN2, PTPRQ, PYCR2, RAB41, RER1, RETREG2, RIT1, RPUSD2, RSL24D1, SAT2, SCFD2, SEC14L3, SLC26A3, SLC3A2, SLC67A2, SMARCB1, SMC2, SOX15, SRY, STK17B, SUSD3, THAP12, TOMM22, TSR3, TUFT1, UBE2C, VCPIP1, VCPKMT, VPREB1, XPO1, ZC3H11A, ZFYVE28, ZNF175, ZNF284, ZNF430, ZNF514, ZYG11B

Column: mmc2.xlsx-Table_S6-Unnamed_75
Genes (119): ADAM15, AFG3L2, AICDA, AP3S1, ARAP3, ARHGEF17, ASPG, CBR3, CBX3, CBY1, CCDC174, CDCA2, CEP164, CHIC2, COL9A2, COQ10B, CREB3, CUTC, DCTPP1, DCUN1D5, DENND5B, DKK2, DNAJB9, DRAXIN, DTD1, EDARADD, EID2B, EIF2B4, FBLN1, FBLN2, FBLN5, FBXL13, FBXL15, FLVCR2, GSDMD, GSDME, GTF3C2, H2AC11, H3-3A, H3C7, H4C4, IFNAR2, INF2, IRF3, KAT7, KCNF1, KDM5C, KHDC1, LIF, LILRA3, LRRC4, MAP2K3, MATN4, MCCC1, MT1X, MTERF4, NAT14, NECAB2, NIPSNAP3B, NUP85, OR52A1, ORC3, PAGE5, PANX2, PCGF1, PCID2, PDZD11, PNMA8A, POGLUT2, POMZP3, PPP1R10, PRRC2A, PTBP3, PTGER4, PTPMT1, RAB3IL1, RELT, RGS9, RHD, RIMS1, RIMS2, RPS3, RTN4IP1, S100A5, SAMD4A, SCAMP2, SEC14L1, SEC24B, SHISAL2A, SIK2, SLC20A1, SLC22A2, SLC38A9, SLC51A, SNX1, SORT1, SOX9, SP9, SPOCD1, SRPK2, STOML2, TACSTD2, TAF1B, TECTA, TESMIN, TFPT, TMEM154, TMEM167A, TOMM40L, TOR1AIP1, TRAPPC12, TSN, UBE2H, UBXN2B, VAMP2, VRK1, XPNPEP2, ZNF101, ZNF502

Column: mmc2.xlsx-Table_S6-Unnamed_76
Genes (120): AAAS, ACADM, ACTR5, AFG1L, AK7, ALDH3B2, AMIGO1, AP1M1, APH1B, ARL16, ATF5, ATP11B, ATP6V0D1, AZIN2, B4GALT4, BBS4, BHMT, CAMSAP2, CCDC107, CCDC14, CCDC51, CCIN, CCNJL, CD2AP, CD84, CDC42BPA, CIAPIN1, CNOT11, COX8A, CTDSP1, CYP26A1, DHX33, DHX35, DRC12, DYNLT5, EML6, ERC2, ETV5, FABP6, FAHD1, FAM120A, FAM168B, FBF1, FMNL2, FOXD3, GAB3, GAST, GCC1, GJC2, GPATCH3, GPR19, GPR22, GRM6, H2AJ, H3-3B, HAUS8, HELQ, HSDL2, HSH2D, HTATIP2, IFT54, ILDR1, KDM3B, KLK13, KMT5C, KRTAP19-7, LCE1B, LMNA, MATCAP2, MCF2L, MEPCE, MIER1, MSC, MZT2A, NCR1, NDUFA5, NELL2, NOL3, NOLC1, NUP214, OSBPL1A, OTX1, PCSK6, PCYOX1L, PDCL, PIK3C2B, PLAAT4, POC1A, PPP2R1A, RANBP10, RHOT1, RHOV, RPS6KB1, SARM1, SEMA4D, SET, SFI1, SHTN1, SKI, SMR3A, ST13, STAB1, TIAM2, TMEM69, TMEM95, TMPRSS9, TMUB1, TNFRSF13B, TOMM40, TOR1AIP1, TPP2, TRIP13, TTLL6, UBXN10, VMAC, VSIG10, YPEL1, ZKSCAN3, ZNF117, ZNF518B

Column: mmc2.xlsx-Table_S6-Unnamed_77
Genes (117): ABCB1, ABCD3, ACIN1, ADAM32, AIG1, ALOX5AP, ANKRD54, APOA1, ARL15, BCL2L14, BFSP2, CAMK1, CASP5, CBY1, CDH26, CHRNA4, CHRNB2, CIRBP, CLEC10A, CLEC3B, CLIC2, CNPY2, COA6, CRTC3, CSTF3, CTTNBP2, DDIT4, DUSP23, EDA, EP300, F2RL1, FAM168A, FZD5, GIT1, GLIS2, GSDMD, GYPA, HDAC7, HDGF, HIF1AN, HIGD2A, HMGN5, HPS6, HSPA12A, IGSF21, IQSEC1, KAT8, KBTBD2, KDM3A, KEAP1, KLHL6, LEP, LETMD1, LIMK1, LRRC18, LTK, MACF1, MAK16, MAP3K7CL, MBD5, MPZL2, MRPL43, MYD88, MYL3, MZT1, NFAM1, NLGN4Y, NPB, NSMCE3, NUAK1, OR52A5, P2RY14, PAGR1, PARP16, PAX6, PDCD2L, PDCL, PLPP5, PPM1A, PPP4R3B, PRDM4, PRF1, RAET1G, RBM10, RBP7, RHOF, RIC3, SEL1L3, SERPINB11, SHCBP1, SLC26A6, SLC6A9, SMPD1, SORBS3, TAF1C, TAF8, TEKT5, TEX264, THEM4, TLNRD1, TMEM39A, TRMT1, TTC39A, TUBA1B, VAPA, WNT6, ZBTB2, ZFP36L1, ZNF354C, ZNF414, ZNF441, ZNF574, ZNF81, ZNHIT2, ZNRF2, ZP4, ZSWIM7

Column: mmc2.xlsx-Table_S6-Unnamed_78
Genes (116): ABCA7, ACSM2A, AEBP1, AGK, AHR, ALOX15B, ANKEF1, ANO9, AP1B1, APH1B, AQP4, ATP5F1C, ATP6V0C, BCL3, BHLHE40, BLTP2, BROX, BRPF3, CABP5, CARMIL3, CASD1, CBLB, CCM2, CDADC1, CDNF, CDR2L, CENPM, CEP97, CETN1, CMC4, CMKLR1, CNOT4, CRADD, CRAMP1, CRIP3, CRLS1, CRX, CTF1, CXCR6, CYP2A13, DAD1, DDX20, DDX28, EI24, ERICH6, FAM20C, FGF21, FTSJ3, G0S2, GALE, GBE1, GPR82, H2BC26, IL17F, IL2RA, INTS5, ISY1, MBD3L5, MED27, MED9, MEP1A, MSH4, MTDH, NCAPH, NFIC, PANX2, PCNX1, PCYOX1L, PIGX, PLCG1, PLEKHM1, POR, PPP4R3B, PROP1, PRSS38, RAD23B, REEP4, REPIN1, RETREG2, RNF126, RPS16, RPS25, RPUSD1, SAE1, SCN7A, SERPING1, SH3TC1, SLC1A7, SMARCA2, SPRY3, STIP1, SYT5, TBC1D23, TBL1XR1, TCOF1, THYN1, TIMM17A, TLR5, TNC, TNFSF10, TNPO3, TOM1L1, TPI1, TRIM47, TROAP, TSPAN3, TST, TUBGCP6, USP31, WASHC4, WDFY2, WDR3, WDR31, ZNF232, ZNF687, ZNF846

Column: mmc2.xlsx-Table_S6-Unnamed_79
Genes (117): ABHD17B, AK1, AMER2, AMOTL1, ANKRD55, AWAT2, B3GAT3, BEND7, BIRC6, CCDC92, CCNB1IP1, CCR2, CD248, CD40, CDC42BPB, CDH1, CFAP58, CLCN2, CLCN7, COMMD8, CPSF7, CSRP1, CUL1, CYP19A1, DACH2, DDC, DDN, DERL2, DFFA, DNAH10, DSCAML1, EDA, EFCAB14, EXOC3L1, EXOC6B, FGR, FTL, FUT5, FYRD1, GBA2, GCA, GDPGP1, GLS, GPN2, H2BC9, HAUS1, HIPK3, HIRIP3, HLA-DOB, HLX, HPS5, HTT, IMPDH1, INHBB, INSIG2, KANSL3, KRTAP2-3, LGALS1, LIN7A, MAK16, MAT2B, MED6, MRPL21, MRPL9, MSMP, MYO7A, NCK1, NIFK, NOL10, NPC1, NPIPB15, NUDT5, OR6N2, OTX1, OXER1, PABPC4, PARP15, PAX4, PCDHGB1, PFDN2, PGC, PLEKHA2, PLK1, PPP2R5A, PRL, PRPF40A, PTPN4, QTMAN, RALB, RALGPS2, RBM3, RNF19A, RNPC3, RUVBL2, RWDD1, SERAC1, SLC4A1AP, SOBP, SSNA1, ST6GALNAC3, SYT12, TBC1D23, TBXA2R, TFG, TIGD7, TRMT6, TWF1, TYMP, UBE2H, WBP11, WNT1, ZDHHC16, ZNF157, ZNF224, ZNF263, ZNF667, ZNF75D

Column: mmc2.xlsx-Table_S6-Unnamed_80
Genes (116): ABHD4, ADAM18, ADAM29, AP2A1, ARMCX6, ATG12, CCL28, CCNK, CD74, CD99, CDC42BPA, CDC73, CDNF, CHCHD6, CLASP2, CREBL2, CXCL5, CXCR3, CYP2W1, DCAF10, DCAF8L1, DCPS, DCTN4, DIP2B, DLST, DPP4, EDC3, EHBP1, EIF2B1, ENHO, EPB41L5, EYA3, FAM107B, FAM184A, FASTK, FBXW10B, FLOT1, FMNL3, GATB, GGT5, GLIS2, GLS, GNAL, HINFP, HMGB1, IDNK, IL13RA1, INSYN2A, IRF4, JAKMIP1, JMJD4, KDM2A, KDM2B, KIF2C, KRIT1, KRT35, LMO4, LMOD1, LRRC20, LTB4R, M6PR, MCTS1, MESP1, MIEF2, MRPL52, MRPL55, MS4A6E, MTERF4, MTFMT, NCOR2, NELFA, NFKB2, NME8, NPHP1, NR3C1, OCEL1, OR12D2, OR52E6, OR52W1, OR8A1, PABPN1, PCYT2, PELI3, PGBD1, PHTF2, PLAAT1, PPY, RABL6, RAC1, RHBDL1, RNF24, RPS11, RUNX1T1, S100P, SLC6A2, SPANXN2, STAP1, STAT5B, STEAP4, STN1, SV2A, TBPL1, TFCP2, TNFSF13B, TSR3, USP28, VAV2, VTI1B, WDR20, WDR3, XKR6, ZNF30, ZNF511, ZNF578, ZNF701, ZSCAN20

Column: mmc2.xlsx-Table_S6-Unnamed_81
Genes (114): ADAMTS17, ADO, AFTPH, AGBL5, AIDA, AKT2, ALOX15B, AMD1, ANKRD55, ANPEP, AP4M1, BFSP1, BLOC1S6, CAPZA1, CASP9, CC2D1A, CCHCR1, CDC50A, CETP, CFH, CHCHD10, CIAO2A, CLCNKA, CNPPD1, COG5, CPNE9, CREB3, CUL7, DDA1, DDOST, DEFB136, DRC11, DVL3, EARS2, EEIG2, FAM151B, FAM168B, FLT3, GEMIN6, GGNBP2, GH2, GINM1, GPR25, GRPEL1, H1-1, HDAC2, HDGF, HMGB1, HOXC6, IRF2BP1, ITPR1, KIF4A, KIR2DL4, KLHL36, LANCL3, LCE3A, LRG1, MAPRE2, MRPL39, MRRF, MSR1, MYOC, NENF, NFRKB, NHSL2, OLAH, OTULINL, PCDH9, PHACTR2, PLLP, PLXNB2, PRORP, PSMB8, PUS7L, RAB34, RLIM, RNF214, RPL41, RRM1, RUFY1, SCARB2, SEL1L2, SERINC2, SFTPB, SHISAL1, SIK1, SLC35B1, SLC39A4, SLC75A1, SMAP1, SNRNP200, SNRPB, SPRR2A, SPTLC2, SRRM5, STRIP2, SYNGR2, SYT17, TCF4, TIGD3, TMEM88, TPGS1, UBB, UCN2, ULK2, USP49, VASP, WDFY3, XG, XK, ZFY, ZNF124, ZNF234, ZNF853

Column: mmc2.xlsx-Table_S6-Unnamed_82
Genes (109): AAAS, ACBD6, ACD, ACOX2, ADAM8, AMD1, ANAPC2, ANKRD13D, ATP1A2, BMP6, BRPF1, CCL28, CENPW, CIRSR, CLSTN1, COX4I1, CRYAA, CST11, CTSW, CYP4Z1, DDX17, DHFR2, DIP2A, EEF1A2, ENO2, FADS1, FBXO10, FSD2, FUOM, GABRB2, GABRQ, GAL3ST4, GNRH2, HDAC4, HEMK2, HIPK1, HLA-DRB1, HOMER2, HYAL1, ITPR3, JRK, JUN, KCNAB1, KLC2, KLHL15, LCE2B, LGR6, LSMEM1, LTBR, LY75, MAT2B, MIGA2, MXI1, MYL12A, NDUFAF3, NMD3, NTHL1, OR7A17, OTX2, OXTR, PDCD6IP, PGAP1, PHC3, PHKA2, PIEZO1, PKIB, PSME1, PTK7, PTMA, QRSL1, RAB40B, RAB4A, RAPGEF6, RUSC1, S100A5, SEC11A, SERTAD2, SFT2D3, SGSM1, SGSM2, SLC22A12, SLC8A2, SNX11, SOX17, SPAG7, SPC24, SRD5A2, STK10, TAF5, TBL1XR1, TIRAP, TM7SF2, TMEM109, TNFSF8, TPPP, TRMT10B, TSHB, TSNAX, TVP23C, UBE2B, UBTD1, UGT2B10, UNC119, UQCC5, USP48, WDR26, WHAMM, ZFP36L1, ZNF260

Column: mmc2.xlsx-Table_S6-Unnamed_83
Genes (111): ACOT9, ACTC1, ALKBH7, ANAPC13, ARFGEF1, ARIH2, ARMCX1, ASIC3, ASNS, ATG12, ATP2C2, BEX3, CA5A, CABIN1, CCDC181, CCDC57, CD1C, CHEK1, CLDN6, CLEC17A, CMTM8, CORO1B, CYP1A2, CYP2S1, DCP2, DGUOK, DLEU7, DNAJB6, DNAJB8, EIF3M, ELMOD3, FAT1, FEV, FKBP11, FKBP5, FLRT2, FTL, GABRR2, GAS2L2, GCDH, GLE1, GPR146, GPRIN3, H2AX, H2BC17, HAUS8, HSCB, IL17RD, INHBB, INSM1, KCNH8, KCNT2, KRT84, LILRA2, LILRB3, LIMD1, LY6G5B, MDN1, MGAT4C, MRPS18A, NAPSA, NCOA5, NDUFB6, NEK3, NEU2, NFKBID, NKIRAS2, PCGF5, PEBP1, PGK1, PIGS, PLLP, PMEPA1, PRAMEF1, PRPS2, PSG1, RAB24, RBM4, RHOBTB2, RRAD, RTL5, S100A4, SERPINB8, SGMS1, SLC25A19, SLC8B1, SLFN13, SMPD1, SNX22, SPA17, SPAG1, SSR1, SSU72, SURF1, TBC1D22B, TMA7, TMEM106B, TMTC1, TRMT61B, TSNAX, TSTD2, UQCRC2, USP42, USP5, VANGL1, WAC, WDR53, ZFP82, ZNF618, ZNF764, ZSCAN22

Column: mmc2.xlsx-Table_S6-Unnamed_84
Genes (107): ABAT, ABHD13, ACVR1, AMZ2, ANKLE2, ARHGAP31, ARMC5, BCL7C, BSN, BST2, BTBD8, CBR3, CD82, CLTCL1, CPLANE2, CRCP, DCAF10, DCP2, DDHD1, DDX42, DIXDC1, DNAJC27, DPH3, DVL1, ENO2, EPB41L4A, ESM1, F5, FER, FGF19, FNIP1, FOXO4, FSCN1, GABRA3, GATM, GIPC1, GOLGA6D, GOLGA8J, GRK2, GSTO2, HERC2, HLA-E, HPRT1, ICOSLG, IL12RB2, IL17C, IL24, INTS6, ISY1, ITSN1, KCNQ1, KDM4A, KIF13B, KRR1, LCMT2, MAOB, MAPRE3, MCM10, METTL2B, MTMR3, MTMR6, NEXMIF, NR0B2, ODC1, OGFOD3, OGFR, OR2C3, OR2T6, PFAS, PHF19, PHKA1, PIK3C2A, PLEKHA5, PPP2R5C, PRR23A, PSKH1, PTPN9, RAD51D, RNF213, SAMD9, SELENOI, SEM1, SLC16A3, SLC26A11, SLC67A1, SLC6A18, SLFN14, SMAP1, SNTG1, SNU13, SNX3, SP110, SYNJ2BP, TEAD4, THEM6, TMEM134, TRIM69, TSPAN4, TUBGCP6, USP45, VCP, VIL1, XPNPEP3, YIPF1, ZC3HC1, ZDHHC18, ZNF17
